Paper: PMC7042265 (part 1 of 3)
Source: Rummagene, which extracts columns of genes from supplementary tables. Genes are given as human symbols even where the study used another organism, and not in the table's order.

Column: 41467_2020_14483_MOESM9_ESM.xlsx-i_eQTL_sup6-gene_ID
Caption: Following stepwise conditional analyses under a false discovery rate (FDR) of 5%, we identified 19,15**6**  Supplementary Data 6
Genes (402): AASDH ABLIM2 ABT1 ABTB2 ACO1 ACOT6 ADAMTS4 ADK AFF3 AHRR AKIRIN1 ALG12 ALLC AMD1 AMER2 ANKMY2 ANKRD36C AOAH APCDD1 AQP7 ARHGAP17 ARHGAP24 ARHGAP31 ARID2 ARL5A ARMC1 ARNT ARSA ASB1 ATIC ATP13A4 ATP9A BCKDHB BEND6 BLOC1S2 BMPR1A BRDT BRSK1 C1QTNF4 C1QTNF7 C1orf162 CACNA1D CASD1 CCDC125 CCDC174 CCDC180 CCDC8 CCDC81 CCNO CDC42BPA CDPF1 CDS2 CELF2 CEP250 CEP44 CERCAM CERS1 CFL2 CISD1 CLN8 CLPTM1L CMC2 CNDP1 CNDP2 CNIH1 CNOT7 CNTN4 COPS7A COQ7 CPVL CRIM1 CRIPT CRYZ CSNK2A1 CTNNA1 DACT3 DBX2 DCAF13 DCAF8 DCTN4 DDX6 DEAF1 DHCR24 DHDDS DHX36 DIO1 DIPK1C DISP2 DNAAF11 DNAH7 DNAJA1 DNAJC15 DOCK4 DOCK7 DOK6 DPH6 DPP6 DPY30 DRC8 DRD1 DRD3 DYSF EFNA5 EIF4E3 ELOB EMC2 EML4 ENDOD1 ENPP4 ENPP5 ERN1 ETNPPL EXOC6B EXOSC6 FAAH FAM194C FAM229B FASTKD2 FBXO2 FBXO25 FHIT FIGNL1 FMN1 FN1 FOXE1 FTCD FTCDNL1 FUT8 GAB2 GAS7 GATD3 GFRA1 GHITM GHRHR GLDN GMPS GNAQ GPM6A GPX1 GREM1 GRIP1 GRM3 GRM7 GSDME GSTK1 GUCA1B GUCY1A1 GUF1 HEATR4 HEMK2 HERPUD2 HEYL HIF1AN HMG20A HMGB1 HMGN2 HNRNPD HRH2 HTR1B IL17RB INCENP IQSEC1 JAKMIP1 JCAD KATNAL1 KBTBD3 KCNF1 KCNN4 KCNRG KIAA1586 KLB LARGE1 LCA5 LCP1 LDB3 LNPK LRMDA LRRC37A LSM8 LYPD5 MAN1A1 MAP1A MAP4 MAPK13 MCFD2 MEAK7 MFSD11 MGAT4C MPHOSPH6 MRPL39 MRPS10 MRPS30 MRPS33 MSH3 MTARC1 MTCH2 MUC4 MYLK4 MYOZ3 MZB1 NAALAD2 NAPG NAT8 NCBP2AS2 NDFIP1 NDUFV3 NEU3 NGB NKAIN1 NKAIN3 NKX2-2 NPAP1 NRAS NRDE2 NSFL1C NSL1 NSMCE4A NUDCD1 NUDCD3 NUDT15 NUP35 OLFM3 OPTN OR2D3 OR2L13 OSBPL10 OSM P2RX5 PAFAH2 PANK2 PAQR8 PARVG PATE3 PCDHB11 PEBP1 PELP1 PEX2 PGGT1B PHF1 PLA2G12A PM20D1 POLQ POLR1B PON2 PPA2 PPIP5K1 PPIP5K2 PREPL PRKCB PRR4 PRSS51 PRXL2A PSMF1 PTN PTPDC1 PXDC1 RAB21 RAB33B RAB36 RAP2B RAPGEF5 RBX1 RCHY1 REEP3 RELCH RFXAP RIGI RNF24 RPL12 RPL24 RPL30 RPL7 RPL9 RPS20 RPS6KC1 RSAD1 RTL1 RYBP S100B SALL1 SCGB2B2 SDHA SDHAF4 SEC14L6 SEMA4F SFT2D1 SFXN4 SGPP2 SH2D5 SH3BGRL2 SHISA4 SIX3 SLAIN1 SLBP SLC13A5 SLC15A2 SLC19A1 SLC22A15 SLC26A9 SLC35D2 SLC38A6 SLC41A1 SLC41A3 SLC5A9 SLC67A2 SLC7A11 SLC9C2 SLITRK1 SLITRK3 SLITRK5 SMAD1 SMAP2 SMG1 SMIM12 SNX19 SPAAR SPATA31G1 SPCS2 SPCS3 SPOCK3 SRPK1 SRPRB ST3GAL5 ST8SIA3 STK17B STMN4 STMND1 STOML1 STOX1 SUDS3 SUPT3H SURF6 TAS2R40 TAS2R5 TBC1D30 TENM2 TF THNSL2 TIMM10 TLR4 TMEM106B TMEM167A TMEM235 TMEM65 TMEM8B TNFSF13B TNRC6A TOB2 TPBG TPD52L1 TPPP TPRG1L TPRKB TRABD TRIM29 TRMO TRUB2 TSBP1 TTC39B TTLL4 TUSC1 UBE2D3 USP17L15 USP33 USPL1 VEZT VLDLR WARS2 WASF1 WIPF3 XKR9 YEATS2 ZBED3 ZCWPW2 ZDHHC11 ZDHHC17 ZFP62 ZFPM2 ZMAT2 ZMAT4 ZNF385D ZNF451 ZNF517 ZNF543 ZNF549 ZNF565 ZNF573 ZNF592 ZNF623 ZNF641 ZNF649 ZNF680 ZNF706 ZNF736 ZNF737 ZNF780A ZNF875 ZNF883 ZNF892 ZNG1B ZSCAN23 ZSWIM7

Column: 41467_2020_14483_MOESM9_ESM.xlsx-i_eQTL_sup6-gene_symbol
Caption: Following stepwise conditional analyses under a false discovery rate (FDR) of 5%, we identified 19,15**6**  Supplementary Data 6
Genes (400): AASDH ABLIM2 ABT1 ABTB2 ACO1 ACOT6 ADAMTS4 ADK AFF3 AHRR AKIRIN1 ALG12 ALLC AMD1 AMER2 ANKMY2 ANKRD36C AOAH APCDD1 AQP7 ARHGAP17 ARHGAP24 ARHGAP31 ARID2 ARL5A ARMC1 ARNT ARSA ASB1 ATIC ATP13A4 ATP9A BCKDHB BEND6 BLOC1S2 BMPR1A BRDT BRSK1 C1QTNF4 C1QTNF7 C1orf162 CACNA1D CASD1 CCDC125 CCDC174 CCDC180 CCDC8 CCDC81 CCNO CDC42BPA CDPF1 CDS2 CELF2 CEP250 CEP44 CERCAM CERS1 CFL2 CISD1 CLN8 CLPTM1L CMC2 CNDP1 CNDP2 CNIH1 CNOT7 CNTN4 COPS7A COQ7 CPVL CRIM1 CRIPT CRYZ CSNK2A1 CTNNA1 DACT3 DBX2 DCAF13 DCAF8 DCTN4 DDX6 DEAF1 DHCR24 DHDDS DHX36 DIO1 DIPK1C DISP2 DNAAF11 DNAH7 DNAJA1 DNAJC15 DOCK4 DOCK7 DOK6 DPH6 DPP6 DPY30 DRC8 DRD1 DRD3 DYSF EFNA5 EIF4E3 ELOB EMC2 EML4 ENDOD1 ENPP4 ENPP5 ERN1 ETNPPL EXOC6B EXOSC6 FAAH FAM194C FAM229B FASTKD2 FBXO2 FBXO25 FHIT FIGNL1 FMN1 FN1 FOXE1 FTCD FUT8 GAB2 GAS7 GATD3 GFRA1 GHITM GHRHR GLDN GMPS GNAQ GPM6A GPX1 GREM1 GRIP1 GRM3 GRM7 GSDME GSTK1 GUCA1B GUCY1A1 GUF1 HEATR4 HEMK2 HERPUD2 HEYL HIF1AN HMG20A HMGB1 HMGN2 HNRNPD HRH2 HTR1B IL17RB INCENP IQSEC1 JAKMIP1 JCAD KATNAL1 KBTBD3 KCNF1 KCNN4 KCNRG KIAA1586 KLB LARGE1 LCA5 LCP1 LDB3 LNPK LRMDA LRRC37A LYPD5 MAN1A1 MAP1A MAP4 MAPK13 MCFD2 MEAK7 MFSD11 MGAT4C MPHOSPH6 MRPL39 MRPS10 MRPS30 MRPS33 MSH3 MTCH2 MUC4 MYLK4 MYOZ3 MZB1 NAA38 NAALAD2 NAPG NAT8 NDFIP1 NDUFV3 NEU3 NGB NKAIN1 NKAIN3 NKX2-2 NPAP1 NRAS NRDE2 NSFL1C NSL1 NSMCE4A NUDCD1 NUDCD3 NUDT15 NUP35 OLFM3 OPTN OR2D3 OR2L13 OSBPL10 OSM P2RX5 PAFAH2 PANK2 PAQR8 PARVG PATE3 PCDHB11 PCDHB16 PEBP1 PELP1 PEX2 PGGT1B PHF1 PIP4K2B PLA2G12A PM20D1 POLQ POLR1B PON2 PPA2 PPIP5K1 PPIP5K2 PREPL PRKCB PRR4 PRSS51 PRXL2A PSMF1 PTN PTPDC1 PXDC1 RAB21 RAB33B RAB36 RAP2B RAPGEF5 RBX1 RCHY1 REEP3 RELCH RFXAP RIGI RNF24 RPL12 RPL24 RPL30 RPL7 RPL9 RPS20 RPS6KC1 RSAD1 RTL1 RYBP S100B SALL1 SCGB2B2 SDHA SDHAF4 SEC14L6 SEMA4F SFT2D1 SFXN4 SGPP2 SH2D5 SH3BGRL2 SHISA4 SIX3 SLAIN1 SLBP SLC13A5 SLC15A2 SLC19A1 SLC22A15 SLC26A9 SLC35D2 SLC38A6 SLC41A1 SLC41A3 SLC5A9 SLC67A2 SLC7A11 SLC9C2 SLITRK1 SLITRK3 SLITRK5 SMAD1 SMAP2 SMG1 SMIM12 SNX19 SPATA31G1 SPCS2 SPCS3 SPOCK3 SRPK1 SRPRB ST3GAL5 ST8SIA3 STK17B STMN4 STMND1 STOML1 STOX1 SUDS3 SUPT3H SURF6 SYNE3 TAS2R40 TAS2R5 TBC1D30 TENM2 TF THNSL2 TIMM10 TLR4 TMEM106B TMEM167A TMEM235 TMEM65 TMEM8B TNFSF13B TNRC6A TOB2 TPBG TPD52L1 TPPP TPRG1L TPRKB TRABD TRIM29 TRMO TRUB2 TSBP1 TTC39B TTLL4 TUSC1 UBE2D3 USP17L15 USP33 USPL1 VEZT VLDLR WARS2 WASF1 WIPF3 XKR9 YEATS2 ZBED3 ZCWPW2 ZDHHC11 ZDHHC17 ZFP62 ZFPM2 ZMAT2 ZMAT4 ZNF385D ZNF451 ZNF517 ZNF543 ZNF549 ZNF565 ZNF573 ZNF592 ZNF623 ZNF641 ZNF649 ZNF680 ZNF706 ZNF736 ZNF737 ZNF780A ZNF875 ZNF883 ZNG1B ZSCAN23 ZSWIM7

Column: 41467_2020_14483_MOESM8_ESM.xlsx-ge_eQTL_sup_5-gene_ID
Caption: Supplementary Data 5
Genes (998): ABCA8 ABCC8 ABHD6 ABRAXAS1 ACAP2 ACCS ACOT2 ACOX1 ACP6 ACSF2 ACSS2 ACTR8 ADAM19 ADAM20 ADAMTS8 ADAT1 ADORA2B ADRA2C ADRM1 AFG2B AGA AGAP6 AHI1 AIF1L AK8 AKAP3 ALDH1B1 ALDH1L2 ALDH3A2 ALDH8A1 ALG8 ALKBH6 ALS2 AMFR AMPD3 AMPH ANAPC13 ANKRD36 ANKRD36B ANKRD45 ANKRD65 ANXA11 ANXA5 AP1G2 APIP APOC1 APOOL AQP4 AQP5 AR ARHGDIG ARHGEF10 ARL16 ARL3 ARL5A ARMCX4 ARMCX5 ARNT ARR3 ARSA ASB1 ASB13 ASPDH ATCAY ATIC ATP10B ATP13A4 ATP1A2 ATP5F1C ATP6V0E2 ATP8A1 ATP8A2 AZIN2 B4GALT5 BAG6 BAIAP2 BARD1 BATF3 BBS9 BCL2L13 BCR BEND6 BHLHE40 BKGD BLOC1S2 BPHL BRF1 BTN3A2 BTNL9 C19orf12 C19orf53 C1D C1QBP C1orf159 C1orf174 C1orf216 C20orf203 C4orf33 C6orf62 C9orf78 CAB39L CABCOCO1 CALCRL CALM1 CAMK2D CAMLG CASC3 CASD1 CASP10 CASP3 CASP7 CASP8 CAST CBLN3 CBR4 CCDC122 CCDC149 CCDC171 CCDC174 CCDC25 CCDC32 CCDC66 CCDC77 CCDC85A CCDC90B CCER2 CCNJL CCNO CCZ1 CCZ1B CD14 CD151 CD160 CD276 CDH13 CDKL2 CDS2 CDV3 CELF3 CENPP CENPV CENPX CEP112 CEP192 CEP44 CERS5 CERS6 CFAP126 CFAP210 CFAP410 CFAP418 CFAP61 CFAP70 CHAF1B CHML CHMP3 CHN1 CHST12 CHST7 CHURC1 CKAP2 CKS2 CLCC1 CLCN5 CLHC1 CLIC5 CLIP1 CLPTM1L CNTLN COL18A1 COL24A1 COLGALT2 COMMD8 COPRS COQ9 COX16 COX6C CPAP CPD CPNE1 CPSF1 CPT1A CRABP1 CRTAP CRYZ CSF2RA CSGALNACT2 CSRP2 CTBP2 CTNS CTXND1 CUBN CWF19L1 CYB561 CYP4V2 CYRIA CZIB DAAM1 DAB2 DBF4B DCAF17 DCAKD DCP2 DCXR DDB2 DDX1 DDX51 DDX55 DEF6 DEF8 DGCR2 DGCR6 DHFR DHODH DHRS1 DHRS4L2 DIO2 DIP2B DNAAF10 DNAH7 DNAJB2 DNAJC15 DNAJC25 DNALI1 DNTTIP1 DPM2 DRAM1 DRAM2 DRC2 DRC4 DRC8 DUSP23 DUSP3 DUSP8 DYNC1LI2 DYNC2I1 DYRK1B EBPL ECD EDEM1 EDNRB EEF1AKMT3 EEF1G EFCAB7 EFEMP2 EFHC2 EFHD1 EFR3A EHD1 EIF2AK1 EIF2B2 EIF2B3 EIF4E2 EIF4EBP2 EME2 EML3 ENDOD1 ENTPD6 ENTPD7 EPCAM EPDR1 EPHA10 EPHX2 ERAP2 ERGIC1 ERGIC2 ERICH1 ERO1B ERV3-1 EXOC2 EXOC3 FAAH FABP5 FABP6 FAM177A1 FAM221A FAM229B FAM53B FAM89A FAR1 FARP2 FAS FBXL4 FBXW7 FCGRT FGF14 FHL1 FIGNL1 FKBP11 FLCN FLOT1 FLVCR1 FLYWCH1 FMO2 FN3KRP FNBP4 FOXRED2 FRA10AC1 FRAT2 FRMD6 FSD1L FTCD FTCDNL1 FTSJ3 GAB2 GALNT6 GARNL3 GATAD2A GATC GBP3 GCDH GCFC2 GCLM GDI2 GEMIN8 GET1 GFRA1 GIPR GLDN GLIPR1L2 GNG7 GNLY GNPDA2 GNRHR GOLGA7 GPC6 GPER1 GPM6B GPNMB GPR108 GPR149 GPS2 GPSM2 GPX1 GREB1 GREM1 GRK3 GSTM3 GSTM4 GSTM5 GSTO2 GTF2F2 GTPBP8 GUF1 H1-2 H6PD HAAO HAGH HAUS4 HBA2 HBP1 HBS1L HDHD5 HEATR3 HEATR4 HELB HEMK2 HEXB HIBCH HLA-A HLA-B HLA-C HLA-DRB1 HOPX HPR HSD17B1 ICMT IFI6 IFIH1 IFITM3 IFT38 IFT80 IGDCC4 IL10RB INPP1 INPP5B INTS12 IPO8 IPO9 IQCB1 IQGAP1 IRF2BP1 IRF8 ISG15 ITGB3BP ITIH2 ITPRID1 JAKMIP3 JHY JMY JPH1 KANK2 KCNAB3 KCNQ4 KCNRG KCTD21 KDM2B KDSR KIAA0319 KIF17 KIF2A KIF6 KLHL3 KLKB1 KNOP1 KNSTRN KRI1 KYAT3 LACC1 LAMA2 LAMTOR2 LAPTM4B LARS2 LCA5L LCLAT1 LCNL1 LDAH LDB3 LDLRAP1 LENG1 LEPROT LETMD1 LFNG LIAT1 LINS1 LIPT1 LMF1 LRFN3 LRP10 LRPPRC LRRC37A LRRC37A2 LRRC56 LRRC61 LRRCC1 LTA4H LURAP1L LY6G5C LYRM2 LYSMD4 MAP1LC3A MAP1LC3C MAP2K3 MAP3K6 MAPDA MAPK12 MARCHF2 MARCHF4 MARCHF7 MASTL MBLAC1 MCF2L MCFD2 MDH1B MERTK MET METRN METTL17 METTL25 METTL5 MFSD11 MGRN1 MICA MKRN2 MLH3 MPDU1 MPHOSPH6 MPP2 MR1 MRE11 MRI1 MRPL12 MRPL21 MRPL28 MRPL34 MRPL35 MRPL4 MT1E MT1M MTMR3 MTUS1 MTX3 MUC20 MVB12B MX1 MYO5C MYOM2 MYT1L NAA50 NAAA NAALAD2 NAGPA NAPRT NARS1 NARS2 NAT8 NBPF3 NCBP2 NCBP2AS2 NCKIPSD NDUFAF1 NEK4 NEK7 NEMP1 NFKBIB NFKBIZ NFU1 NHERF2 NICN1 NKAIN1 NKAIN4 NLRC5 NLRP1 NMD3 NME1 NMRK1 NOL6 NOM1 NOXRED1 NPC1 NPHP3 NPIPB2 NPRL3 NQO2 NRG4 NRIP2 NSA2 NSUN2 NT5DC3 NUAK1 NUBP2 NUDT14 NUDT2 NUDT9 NUP42 NWD1 OAS2 OCEL1 OLA1 OLFM1 OMA1 OPN4 OPRL1 OR2AK2 OR2L13 OR2W3 ORMDL2 OSBPL11 OSBPL6 OSGEP OTOF OTOS OXTR P3H4 P4HB PAG1 PANX2 PAPOLA PAQR3 PARP4 PARS2 PASK PATJ PCDH1 PCDHGA1 PCDHGA6 PCM1 PCMTD2 PCNX4 PDE1A PDIA2 PDK3 PDK4 PET100 PEX6 PEX7 PFKFB2 PFN1 PGAP6 PGM2 PGPEP1 PHACTR2 PHLDA3 PHOSPHO2 PHPT1 PI16 PI4K2A PI4K2B PIGH PIGN PIGQ PIGS PILRA PILRB PIR PITRM1 PKNOX1 PLAC9 PLCG2 PLCXD1 PLXNA3 PNKD PNKP PNMA8A PNPLA2 PNPLA7 PNPLA8 POLI POLR1A POLR2C POMGNT2 POMZP3 POU3F4 PPFIA1 PPIE PPIL3 PPP1R11 PPP4C PPP6R2 PRELID1 PRPSAP1 PRR4 PRRT3 PRSS3 PRXL2B PSMC1 PSMD13 PSPH PTDSS2 PTGR2 PTGR3 PTPN1 PTPN13 PTPRCAP PTPRN PTPRR PTRH2 PUS10 PVRIG PXDN QRSL1 QSOX2 RAB13 RAB39A RAB40A RAB6C RAD52 RANBP17 RARRES1 RASL10A RASSF8 RBBP9 RBL2 RBM28 RBM38 RBM6 RBPMS RCCD1 RCN1 RDH10 RECQL4 RELL2 REPS2 RER1 RESP18 RETREG1 RFC5 RFTN1 RFWD3 RGPD8 RGS10 RHD RHOBTB2 RNASE6 RNASEH2A RNASEH2B RNASEH2C RNF114 RNF169 RNF24 ROPN1B RPGRIP1L RPH3AL RPL10 RPL12 RPL19 RPL24 RPL36AL RPL9 RPN1 RPP21 RPS23 RPS26 RPS27A RPS27L RPS28 RRP12 RRP15 RRP7A RUBCN RWDD2B RXRG S100A13 SAAL1 SACM1L SALL3 SAMD10 SAMD15 SANBR SATL1 SBK1 SCAF8 SCAP SCN3A SCRG1 SDHAF3 SDHC SEC14L6 SELENOT SEMA3C SEMA4D SENP2 SEPTIN1 SEPTIN2 SEPTIN8 SERPINB8 SESTD1 SETD9 SFI1 SFXN4 SH2D5 SH3BGR SIGIRR SINHCAF SIRAL2 SIRT3 SIRT5 SIVA1 SLC18A2 SLC24A1 SLC25A26 SLC25A27 SLC25A39 SLC25A41 SLC27A6 SLC28A2 SLC2A8 SLC35D1 SLC37A4 SLC38A5 SLC39A14 SLC51A SLC6A1 SLC7A11 SLC7A2 SLC7A7 SLC8A3 SLFN5 SMAD9 SMC2 SMIM19 SMIM8 SMYD4 SNAP29 SNORC SNPH SNRNP200 SNRPC SNRPN SNTB2 SNX12 SNX16 SNX19 SNX25 SNX3 SNX32 SOX8 SP3 SPA17 SPACDR SPATA1 SPATA20 SPATA33 SPATA6L SPATA7 SPATC1L SPDYE21 SPG21 SPI1 SPMIP6 SPRN SPSB2 SPTBN1 SRC SRD5A1 SRD5A3 SRGAP2C SRRT SSR1 SSR3 SST STEEP1 STIM2 STK33 STK40 STMN3 STMN4 STRIT1 SUGP1 SULT1A1 SUPT3H SURF1 SUSD3 SUSD6 SVBP SVIL SYCP2L SYNDIG1L SYTL4 TAMM41 TAP2 TAPBPL TARS1 TAS2R5 TASP1 TBC1D2 TBC1D20 TBC1D9B TCAIM TCEA3 TCEAL2 TCFL5 TCTN2 TDRD5 TDRP TEAD1 TESK2 TEX2 TFB1M THNSL2 THYN1 TIMP4 TIPIN TKT TLR1 TM7SF2 TMBIM4 TMEM116 TMEM131 TMEM187 TMEM220 TMEM229B TMEM235 TMEM255A TMEM259 TMEM41B TMEM80 TMEM8B TMEM9 TMLHE TMPRSS11D TMPRSS5 TNFAIP6 TNS2 TNS3 TPM2 TPM3 TPP1 TPRKB TRAM2 TRAPPC2 TREX1 TRIAP1 TRIM14 TRIM8 TRMT61A TRPM2 TRPT1 TRPV3 TSBP1 TSGA10 TSPAN11 TTC21A TTC23 TTC23L TTC3 TTC32 TTLL11 TTLL4 TTYH1 TUBA1C TULP3 TUT4 TXNDC15 UBE3A UBE3D UBQLN4 UCK1 UFL1 UFSP2 ULK3 ULK4 UNC50 UPK1B URB2 UROS USP36 USP45 UTP18 VAMP2 VAPB VARS2 VAT1L VILL VPS13A VPS16 VPS28 VPS53 WASF3 WASHC2A WASHC2C WBP2NL WDR11 WDR18 WDR31 WDR48 WDR6 WDR73 WIPF1 WNT3 WWC2 XPA XPNPEP3 XRRA1 YBEY YEATS4 ZCWPW1 ZDHHC1 ZDHHC2 ZFP57 ZFYVE19 ZGRF1 ZNF100 ZNF106 ZNF124 ZNF148 ZNF160 ZNF180 ZNF239 ZNF251 ZNF266 ZNF273 ZNF277 ZNF284 ZNF287 ZNF302 ZNF320 ZNF343 ZNF347 ZNF398 ZNF404 ZNF417 ZNF419 ZNF429 ZNF438 ZNF471 ZNF473 ZNF484 ZNF496 ZNF514 ZNF519 ZNF559 ZNF577 ZNF669 ZNF677 ZNF680 ZNF713 ZNF714 ZNF718 ZNF732 ZNF761 ZNF77 ZNF772 ZNF775 ZNF783 ZNF784 ZNF787 ZNF800 ZNF845 ZNF880 ZNG1A ZNG1B ZNHIT6 ZP3 ZRSR2 ZSCAN23 ZSCAN31 ZSWIM7

Column: 41467_2020_14483_MOESM8_ESM.xlsx-ge_eQTL_sup_5-gene_symbol
Caption: Supplementary Data 5
Genes (1001): AATF ABCA8 ABCC8 ABHD6 ABRAXAS1 ACAP2 ACCS ACOT2 ACOX1 ACP6 ACSF2 ACSS2 ACTR8 ADAM19 ADAM20 ADAMTS8 ADAT1 ADORA2B ADRA2C ADRM1 AFG2B AGA AGAP6 AHI1 AIF1L AK8 AKAP3 ALDH1B1 ALDH1L2 ALDH3A2 ALDH8A1 ALG8 ALKBH6 ALS2 AMFR AMPD3 AMPH ANAPC13 ANKRD36 ANKRD36B ANKRD45 ANKRD65 ANXA11 ANXA5 AP1G2 APIP APOC1 APOOL AQP4 AQP5 AR ARHGDIG ARHGEF10 ARL16 ARL3 ARL5A ARMCX4 ARMCX5 ARNT ARR3 ARSA ASB1 ASB13 ASPDH ATCAY ATIC ATP10B ATP13A4 ATP1A2 ATP5F1C ATP6V0E2 ATP8A1 ATP8A2 B4GALT5 BAG6 BAIAP2 BARD1 BATF3 BBS9 BCL2L13 BCR BEND6 BHLHE40 BKGD BLOC1S2 BPHL BRF1 BTN3A2 BTNL9 C19orf12 C19orf53 C1D C1QBP C1orf159 C1orf174 C1orf216 C20orf203 C4orf33 C6orf62 C9orf78 CAB39L CABCOCO1 CALCRL CALM1 CAMK2D CAMLG CASC3 CASD1 CASP10 CASP3 CASP7 CASP8 CAST CBLN3 CBR4 CCDC122 CCDC149 CCDC163 CCDC171 CCDC174 CCDC25 CCDC32 CCDC66 CCDC7 CCDC77 CCDC85A CCDC90B CCNJL CCNO CCZ1 CCZ1B CD14 CD151 CD160 CD276 CDH13 CDKL2 CDS2 CDV3 CELF3 CENPP CENPV CEP112 CEP192 CEP44 CERS5 CERS6 CFAP126 CFAP210 CFAP410 CFAP418 CFAP61 CFAP70 CHAF1B CHML CHMP3 CHN1 CHST12 CHST7 CHURC1 CKAP2 CKS2 CLCC1 CLCN5 CLHC1 CLIC5 CLIP1 CLPTM1L CNTLN COL18A1 COL24A1 COLGALT2 COMMD8 COPRS COQ9 COX16 COX6C CPAP CPD CPNE1 CPSF1 CPT1A CRABP1 CRTAP CRYZ CSF2RA CSGALNACT2 CSRP2 CTBP2 CTNS CUBN CWF19L1 CYB561 CYP4V2 CYRIA CZIB DAAM1 DAB2 DBF4B DCAF17 DCAKD DCP2 DCXR DDB2 DDX1 DDX51 DDX52 DDX55 DEF6 DEF8 DGCR2 DGCR6 DHFR DHODH DHRS1 DHRS4L2 DIO2 DIP2B DNAAF10 DNAH7 DNAJB2 DNAJC15 DNAJC25 DNALI1 DNTTIP1 DPM2 DRAM1 DRAM2 DRC2 DRC4 DRC8 DUSP23 DUSP3 DUSP8 DYNC1LI2 DYNC2I1 DYRK1B EBPL ECD EDEM1 EDNRB EEF1AKMT3 EEF1G EFCAB7 EFEMP2 EFHC2 EFHD1 EFR3A EHD1 EIF2AK1 EIF2B2 EIF2B3 EIF4E2 EIF4EBP2 EME2 EML3 ENDOD1 ENTPD6 ENTPD7 EPCAM EPDR1 EPHA10 EPHX2 ERAP2 ERGIC1 ERGIC2 ERICH1 ERO1B ERV3-1 EXOC2 EXOC3 F8A1 FAAH FABP5 FABP6 FAM177A1 FAM221A FAM229B FAM53B FAM89A FAR1 FARP2 FAS FBXL4 FBXW7 FCGRT FGF14 FHL1 FIGNL1 FKBP11 FLCN FLOT1 FLVCR1 FLYWCH1 FMO2 FN3KRP FNBP4 FOXRED2 FRA10AC1 FRAT2 FRMD6 FSD1L FTCD FTSJ3 GAB2 GALNT6 GARNL3 GATAD2A GATC GBP3 GCDH GCFC2 GCLM GDI2 GEMIN8 GET1 GFRA1 GIPR GLDN GLIPR1L2 GNG7 GNLY GNPDA2 GNRHR GOLGA7 GPC6 GPER1 GPM6B GPNMB GPR108 GPR149 GPS2 GPSM2 GPX1 GREB1 GREM1 GRK3 GSTM3 GSTM4 GSTM5 GSTO2 GTF2F2 GTF2H5 GTPBP8 GUF1 H1-2 H6PD HAAO HAGH HAUS4 HBA2 HBP1 HBS1L HDHD5 HEATR3 HEATR4 HELB HEMK2 HEXB HIBCH HLA-A HLA-B HLA-C HLA-DRB1 HOPX HPR HSD17B1 ICMT IFI6 IFIH1 IFITM3 IFT38 IFT80 IGDCC4 IKBKG IL10RB INPP1 INPP5B INTS12 IPO8 IPO9 IQCB1 IQCJ-SCHIP1 IQGAP1 IRF2BP1 IRF8 ISG15 ITGB3BP ITIH2 ITPRID1 JAKMIP3 JHY JMY JPH1 KANK2 KCNAB3 KCNQ4 KCNRG KCTD21 KDM2B KDSR KIAA0319 KIF17 KIF2A KIF6 KLHL3 KLKB1 KNOP1 KNSTRN KRI1 KYAT3 LACC1 LAMA2 LAMTOR2 LAPTM4B LARS2 LCA5L LCLAT1 LCNL1 LDAH LDB3 LDLRAP1 LENG1 LEPROT LETMD1 LFNG LIAT1 LINS1 LIPT1 LMF1 LOC107984876 LRFN3 LRP10 LRPPRC LRRC37A LRRC37A2 LRRC56 LRRC61 LRRCC1 LTA4H LURAP1L LY6G5C LYRM2 LYSMD4 MAP1LC3A MAP1LC3C MAP2K3 MAP3K6 MAPDA MAPK12 MASTL MBLAC1 MCF2L MCFD2 MDH1B MERTK MET METRN METTL17 METTL25 METTL5 MFSD11 MGRN1 MICA MKRN2 MLH3 MPDU1 MPHOSPH6 MPP2 MR1 MRE11 MRI1 MRPL12 MRPL21 MRPL28 MRPL34 MRPL35 MRPL4 MRPS21 MT1E MT1M MTMR3 MTUS1 MTX3 MUC20 MVB12B MX1 MYO18A MYO5C MYOM2 MYT1L NAA50 NAAA NAALAD2 NAGPA NAPRT NARS1 NARS2 NAT8 NBPF3 NCBP2 NCKIPSD NDUFAF1 NEK4 NEK7 NEMP1 NFKBIB NFKBIZ NFU1 NHERF2 NICN1 NKAIN1 NKAIN4 NLRC5 NLRP1 NMD3 NME1 NMRK1 NOL6 NOM1 NOMO2 NOXRED1 NPC1 NPHP3 NPRL3 NQO2 NRG4 NRIP2 NSA2 NSUN2 NT5DC3 NUAK1 NUBP2 NUDT14 NUDT2 NUDT9 NUP42 NWD1 OAS2 OCEL1 OLA1 OLFM1 OMA1 OPN4 OPRL1 OR2AK2 OR2L13 OR2W3 ORMDL2 OSBPL11 OSBPL6 OSGEP OTOF OTOS OXTR P3H4 P4HB PAG1 PANX2 PAPOLA PAQR3 PARP4 PARS2 PASK PATJ PCDH1 PCDHGA1 PCDHGA6 PCM1 PCMTD2 PCNX4 PDE1A PDIA2 PDK3 PDK4 PET100 PEX6 PEX7 PFKFB2 PFN1 PGAP6 PGM2 PGPEP1 PHACTR2 PHLDA3 PHOSPHO2 PHPT1 PI16 PI4K2A PI4K2B PIGH PIGN PIGQ PIGS PILRA PILRB PIR PITRM1 PKNOX1 PLAC9 PLCG2 PLCXD1 PLXNA3 PNKD PNKP PNMA8A PNPLA2 PNPLA7 PNPLA8 POLI POLR1A POLR2C POMGNT2 POMZP3 POU3F4 PPFIA1 PPIE PPIL3 PPP1R11 PPP4C PPP6R2 PRELID1 PRPSAP1 PRR4 PRRT3 PRSS3 PRXL2B PSMC1 PSMD13 PSPH PTDSS2 PTGR2 PTGR3 PTPN1 PTPN13 PTPRCAP PTPRN PTPRR PTRH2 PUS10 PVRIG PXDN QRSL1 QSOX2 RAB13 RAB39A RAB40A RAB6C RAD52 RANBP17 RARRES1 RASL10A RASSF8 RBBP9 RBL2 RBM28 RBM38 RBM6 RBPMS RCCD1 RCN1 RDH10 RECQL4 RELL2 REPS2 RER1 RESP18 RETREG1 RFC5 RFTN1 RFWD3 RGPD8 RGS10 RHD RHOBTB2 RNASE6 RNASEH2A RNASEH2B RNASEH2C RNF114 RNF169 RNF24 ROPN1B RPGRIP1L RPH3AL RPL10 RPL12 RPL19 RPL24 RPL26 RPL36AL RPL9 RPN1 RPP21 RPS23 RPS26 RPS27A RPS27L RPS28 RRP12 RRP15 RRP7A RUBCN RWDD2B RXRG S100A13 SAAL1 SACM1L SALL3 SAMD10 SAMD15 SANBR SATL1 SBK1 SCAF8 SCAP SCN3A SCRG1 SDHAF3 SDHC SEC14L6 SELENOT SEMA3C SEMA4D SENP2 SERPINB8 SESTD1 SETD9 SFI1 SFXN4 SH2D5 SH3BGR SIGIRR SINHCAF SIRAL2 SIRT3 SIRT5 SIVA1 SLC18A2 SLC24A1 SLC25A26 SLC25A27 SLC25A39 SLC25A41 SLC27A6 SLC28A2 SLC2A8 SLC35D1 SLC35E2B SLC37A4 SLC38A5 SLC39A14 SLC51A SLC6A1 SLC7A11 SLC7A2 SLC7A7 SLC8A3 SLFN5 SMAD9 SMC2 SMIM19 SMIM8 SMYD4 SNAP29 SNORC SNPH SNRNP200 SNRPC SNRPN SNTB2 SNX12 SNX16 SNX19 SNX25 SNX3 SNX32 SOX8 SP3 SPA17 SPACDR SPATA1 SPATA20 SPATA33 SPATA6L SPATA7 SPATC1L SPG21 SPI1 SPMIP6 SPRN SPSB2 SPTBN1 SRC SRD5A1 SRD5A3 SRGAP2C SRRT SSR1 SSR3 SST STEEP1 STIM2 STK33 STK40 STMN3 STMN4 SUGP1 SULT1A1 SUPT3H SURF1 SUSD3 SUSD6 SVBP SVIL SYCP2L SYNDIG1L SYTL4 TADA2A TAMM41 TAP2 TAPBPL TARS1 TAS2R14 TAS2R5 TASP1 TBC1D2 TBC1D20 TBC1D9B TCAIM TCEA3 TCEAL2 TCFL5 TCTN2 TDRD5 TDRP TEAD1 TESK2 TEX2 TFB1M THNSL2 THYN1 TIMP4 TIPIN TKT TLR1 TM7SF2 TMBIM4 TMEM116 TMEM131 TMEM187 TMEM220 TMEM229B TMEM235 TMEM255A TMEM259 TMEM41B TMEM80 TMEM8B TMEM9 TMLHE TMPRSS11D TMPRSS5 TNFAIP6 TNS2 TNS3 TPM2 TPM3 TPP1 TPRKB TRAM2 TRAPPC2 TREX1 TRIAP1 TRIM14 TRIM8 TRMT61A TRPM2 TRPT1 TRPV3 TSBP1 TSGA10 TSPAN11 TTC21A TTC23 TTC23L TTC3 TTC32 TTLL11 TTLL4 TTYH1 TUBA1C TUBGCP5 TULP3 TUT4 TXNDC15 TYW1B UBE3A UBE3D UBQLN4 UCK1 UFL1 UFSP2 ULK3 ULK4 UNC50 UPK1B URB2 UROS USP36 USP45 UTP18 VAMP2 VAPB VARS2 VAT1L VILL VPS13A VPS16 VPS28 VPS53 WASF3 WASHC2C WBP2NL WDR11 WDR18 WDR31 WDR48 WDR6 WDR73 WIPF1 WNT3 WWC2 XPA XPNPEP3 XRRA1 YBEY YEATS4 ZCWPW1 ZDHHC1 ZDHHC2 ZFP57 ZFYVE19 ZGRF1 ZNF100 ZNF106 ZNF124 ZNF148 ZNF160 ZNF180 ZNF239 ZNF251 ZNF266 ZNF273 ZNF277 ZNF284 ZNF287 ZNF302 ZNF320 ZNF343 ZNF347 ZNF398 ZNF404 ZNF417 ZNF419 ZNF429 ZNF438 ZNF471 ZNF473 ZNF484 ZNF496 ZNF514 ZNF519 ZNF559 ZNF577 ZNF658 ZNF669 ZNF677 ZNF680 ZNF713 ZNF714 ZNF718 ZNF732 ZNF761 ZNF77 ZNF772 ZNF775 ZNF783 ZNF784 ZNF787 ZNF800 ZNF845 ZNF880 ZNG1A ZNG1B ZNHIT6 ZP3 ZRSR2 ZSCAN23 ZSCAN31 ZSWIM7

Column: 41467_2020_14483_MOESM11_ESM.xlsx-SupplementaryTable9-gene_symbol
Caption: i-eQTL signals that colocalised with risk loci for schizophrenia or Parkinson’s disease (Supplementary Data **8**)  Supplementary Data 8
Genes (6): MAP1A PIP4K2B SNX19 TPRKB ZMAT2 ZSWIM7
